Paper: PMC11813865
Source: Rummagene, which extracts columns of genes from supplementary tables. Genes are given as human symbols even where the study used another organism, and not in the table's order.

Column: fphys-15-1477070.nxml-TABLE_2-Unnamed_0
Genes (10): DRAXIN FOLR3 GAS6 HBA1 HBA2 HLA-DQB1 ISG15 PDE5A SIGLEC1 TNNT1

Column: fphys-15-1477070.nxml-TABLE_3-Unnamed_0
Genes (10): C1QB COL5A3 DRAXIN DUSP2 FOLR3 HLA-DQA1 KIF19 S100B TNNT1 ZNF595
